Paper: PMC11721310
Gene lists read by software from the paper's tables and supplementary files (Rummagene). Names were converted to human gene symbols, whatever the organism studied; row order is not kept.

Column: jciinsight-10-180024-s199.pdf-1-Unnamed_1
Genes (15): ACSS2, BICRAL, C4BPA, CD38, CTSW, CXCL8, EIF2AK4, GIPC2, GLDC, GTPBP6, IL2RG, POLR3F, PUM1, RAB20, SLC16A9

Column: jciinsight-10-180024-s199.pdf-2-BOD1
Genes (12): ALDH5A1, CCDC86, CD59, DNASE1L1, E2F3, FCSK, NCOA4, PDE7A, RNF41, UBAC1, XIRP2, ZFP36L2

Column: jciinsight-10-180024-s202.xlsx-Supplemental_Table_4-GeneSymbol
Genes (242): ACP3, ACTA1, ACTA2, ACTB, ACTBL2, ACTC1, ACTG1, ACTG2, ACTN4, ALB, ALDOA, ALDOB, AMBP, ANPEP, ANXA1, ANXA11, ANXA2, ANXA4, APOD, APOE, ARHGDIA, ASAH1, ATP1A1, ATP1A2, ATP1A3, ATP4A, ATP5F1A, BHMT, BROX, CALM1, CALM2, CALM3, CAMK4, CANX, CAPN7, CCDC169, CD14, CD55, CD9, CFL1, CHMP2B, CHMP4B, CLU, CP, CRNN, CUBN, DAGLA, DCD, DIS3, DMBT1, DPEP1, DUT, EEF1A1, EGF, EIF2S2, ENO1, EYS, EZR, FAM149B1, FBP1, FLNA, GAPDH, GGT1, GNAS, GPRC5B, GPRC5C, GSTM3, H2BC11, H2BC12, H2BC12L, H2BC13, H2BC14, H2BC15, H2BC17, H2BC18, H2BC21, H2BC26, H2BC3, H2BC5, H2BC9, H3-3A, H3-3B, H3-4, H3C1, H3C10, H3C11, H3C12, H3C13, H3C14, H3C15, H3C2, H3C3, H3C4, H3C6, H3C7, H3C8, H4C1, H4C11, H4C12, H4C13, H4C14, H4C15, H4C16, H4C2, H4C3, H4C4, H4C5, H4C6, H4C8, H4C9, HBB, HNRNPA1, HNRNPA1L2, HNRNPA2B1, HNRNPH1, HNRNPH2, HNRNPK, HP, HSP90B1, HSPA1L, HSPA2, HSPA5, HSPA8, HSPD1, IST1, JCHAIN, KIF12, KNG1, KRT1, KRT10, KRT12, KRT13, KRT14, KRT15, KRT16, KRT17, KRT18, KRT19, KRT2, KRT24, KRT28, KRT31, KRT32, KRT33B, KRT35, KRT36, KRT37, KRT38, KRT4, KRT6B, KRT7, KRT77, KRT8, LDHA, LDHB, LGALS3BP, LOC102724334, LRP2, LY6D, MIB2, MMADHC, MME, MMRN2, MSN, MUC1, MUC5B, NAPSA, NHERF1, NPNT, PA2G4, PAEP, PCNA, PDCD6IP, PDE4D, PDIA3, PDZK1, PEBP1, PFN1, PGK1, PHGDH, PIK3IP1, PKM, PODXL, POTEE, POTEF, POTEI, POTEJ, PPIA, PPIAL4A, PRDX1, PRDX2, PRDX6, PTPRJ, RAB10, RAC1, RAC2, RAC3, RPS27A, RPS3A, SCARB2, SERPINA3, SERPINA5, SERPINB3, SERPING1, SFPQ, SLC12A1, SLC2A5, SLC36A2, SMIM24, SMIM5, SUPT6H, SYTL2, TNS1, TPI1, TSG101, TUBA1A, TUBA1B, TUBA1C, TUBA3C, TUBA3D, TUBA3E, TUBB, TUBB2A, TUBB2B, TUBB3, TUBB4A, TUBB4B, TUBB6, TUBGCP5, TXN, UBA1, UBA52, UBB, UBC, UMOD, UPK1A, UPK2, VDAC1, VIM, VTN, YWHAE, YWHAZ
